Paper: PMC8285412
Gene lists read by software from the paper's tables and supplementary files (Rummagene). Names were converted to human gene symbols, whatever the organism studied; row order is not kept.

Column: 41467_2021_24491_MOESM12_ESM.xlsx-SD10_NEPTUNE_OK-Unnamed_11
Caption: function in kidney tissue (i.e., eQTL in NEPTUNE glomerular or tubule-interstitial tissue, Supplementary Data **10**)  Supplementary Data 10
Genes (110): HINT1, HLA-DRB1, ECD, IFT46, NKAPL, UBD, PXMP4, DPM2, TFDP2, DDR1, RNF187, KCNJ13, PTPN9, POU2AF3, H2AC6, CWH43, TPM1, SPATA7, ALDH2, CPXM1, MICA, LRPAP1, RASD1, CLDN23, CCDC125, ACSM3, GSDMA, ARRDC3, UBASH3B, HECTD1, FMO2, NEK4, SMLR1, STON2, MUC13, GCDH, SESN2, TRAPPC4, PPDPF, LYRM7, CFAP70, TAF11, PPP2R3C, SLC15A2, RNF5, YY1AP1, DAB2, MMP24OS, LASP1, DPEP1, ETNPPL, SLC7A9, CPNE1, RDH12, ABO, NCOA7, HLA-DQA2, TPPP, MGMT, ORMDL3, LPA, TMEM116, UGT8, TCEA3, FAM177A1, SFMBT1, PLEKHA1, FGF5, ZNF318, KLHDC7A, ACOT1, PGAP3, KNG1, UQCR10, OGDHL, TRIM6, ARSB, H4C3, TMEM120A, PLG, TREH, NINJ1, MANBA, WDR83OS, HEG1, TCF21, SLC28A2, HLA-DRB5, HLA-B, PLAU, HLA-C, CCHCR1, ARF4, TUBB, NAA80, SLC6A13, POLR1H, GALNTL5, B4GALT1, SLC17A4, ITPA, NDUFS4, FLRT3, ZFP57, WDTC1, ALKAL2, SH3YL1, HTR2B, TSPAN33, NME6

Column: 41467_2021_Article_24491.nxml--Unnamed_2
Caption: Among the 2**3**  Colocalization analysis results for selected genesGeneGALNTL5TFDP2SLC6A13TPPPPPDPFYY1AP1CPXM1
Genes (7): GALNTL5, TPPP, TFDP2, SLC6A13, CPXM1, YY1AP1, PPDPF

Column: 41467_2021_24491_MOESM4_ESM.xlsx-SD2_Lead_variants-Unnamed_6; 41467_2021_24491_MOESM7_ESM.xlsx-SD5_BUN_CYS-Unnamed_4
Caption: We identified 4**2**  Supplementary Data 2
Genes (373): SLC1A7, GLUD1, SLC45A4, TPPP, CSRNP1, WDR1, TUB, KIF26B, MAP3K14, MRTFA, CREB1, QSER1, PITPNC1, PSD4, EPAS1, PRRC2C, MAPRE2, BANP, CPS1, CDC14A, HEG1, NEU1, UBE2R2, SLC22A2, NFATC1, MAMSTR, DAG1, SLC14A2, A4GALT, NPLOC4, RAB2A, LGALS7, RAMP3, PLEC, MARCHF3, TBC1D8, HNF4A, OGDHL, TNK2, AHR, ABCA4, HSPA4, PTPN21, E2F3, MED13L, CASZ1, PHLPP2, HGFAC, MYO10, IGF1R, HNF4G, DACH1, NINJ1, ADGRV1, KCNG4, QSOX2, DCDC2, CRCP, CD58, NRIP1, TRHR, UGT8, BCAR3, GRIFIN, SDCCAG8, NAA25, TTN, APH1B, GCKR, PTGS2, EVC, STAG1, CAVIN4, FGFRL1, CYP24A1, SYN2, PLPP3, ACVRL1, TRIB1, RGMB, MECOM, LARP4B, ANAPC2, PDILT, KCNQ1, ATXN7, RCOR3, CA2, PPFIA2, PPP6R2, PRKCZ, NQO1, ESS2, CFAP57, PTPN14, OR4C46, SLC47A1, PSPH, SVIL, BDKRB2, GATAD2A, SLC25A29, NPHS1, SLC60A1, DEPTOR, U2SURP, NDRG1, AAGAB, AFG2B, RAI1, HNF1A, PLIN4, SLC8A1, CLDN14, NCOA7, DMGDH, MIPOL1, MITF, PDE1A, CYP26A1, GAB2, TANC1, MMP11, STAT3, PCK1, FGF5, EPB41L2, XPC, FIP1L1, DAB2, MAP2K4, CBLB, SLC15A2, NDC1, CWH43, SLC7A2, SOX6, SLC39A13, USP10, TPCN2, CERS2, MAFF, TMEM239, RNLS, GIPC1, CEMIP, ATP5IF1, SPTBN1, NUMB, KIAA1614, APOE, SND1, FBXL20, VIL1, MN1, ZFHX3, TFCP2L1, COL4A2, UNCX, AK5, BCAS3, LAMC1, MTMR3, ARMC9, FOXO3, CGNL1, SORBS1, XYLB, DAPK3, FUBP3, GRB10, RARB, PHTF2, OR52H1, DGKH, ANKRD28, SUPT3H, KLHDC7A, GPN2, IKZF2, NOS3, ETNPPL, LRP2, PPDPF, LDLRAD4, LAMA5, PIP5K1B, ETS1, TRIP12, PIK3R1, BIN3, TESK2, KNG1, RBM47, BCL2L14, CACNA1S, EEF1AKMT2, R3HDM2, HOXD8, NEB, MYPN, HNF1B, PARD3, PIP5KL1, PPM1J, ZBTB16, NAV3, SPEG, HOXA13, L2HGDH, DENND6A, PPARGC1A, UBASH3B, GGT7, STC1, MEIS1, SHH, RIN3, USP38, HEATR5A, POR, FAIM2, PRLHR, ZFAT, EXD1, CD34, SOCS2, BCL11B, GNAS, SIM1, HMGCLL1, PKHD1, WDR41, CHD9, RAB11FIP4, DPP8, UNC5C, GPRIN3, ADK, PKD1, SH2B1, KBTBD2, DPY19L4, GSTA2, PDLIM5, CHMP1A, SLC6A13, SORL1, BRD3, TRUB1, EPB41L3, CBARP, DNAJC13, CALCRL, A1CF, PTPN3, ZFP36L2, ARG1, MRPS30, CLDN10, PRKAG2, SYPL2, FERRY3, TFDP2, TRIM48, DGAT2, MACROD2, TFEB, RAPH1, KRTCAP2, SMAD7, NRG4, ANO1, ZNF468, SLC52A1, PLEKHA7, ANKRD9, POU2AF1, OBSCN, CUX1, GRHL2, EDEM3, CXCR4, WWP1, RBPMS, FOXD2, IRF5, CISD2, INS-IGF2, FARSA, ARID5B, ABO, AGMAT, ASXL2, SH3YL1, NT5C1B-RDH14, PPP1R3A, TSPAN9, ASTN2, RREB1, ZNF641, DCUN1D4, ZNF607, EIF4G1, PRXL2A, SIGIRR, ERBB4, CAND1, MGMT, JADE1, SKA2, SENP2, TNS3, PIGH, WDR72, PFKFB2, AMPD1, PLCB1, WBP1L, OVOL1, DLG1, RAI14, C17orf67, APOL3, WDR73, UBE2H, GGNBP2, SLC35D1, TRAP1, CEP89, LPIN3, TMEM163, BMP4, COL18A1, SCAF8, INSIG2, HOMER2, PHLDA1, AKT2, PDE7A, MXI1, MED4, MBD5, KLF12, WNT9B, SLC9A4, DDX1, SHROOM3, STON2, TBX6, RGS14, HES1, RERG, PDE7B, SMG6, DCDC1, ABLIM3, TNP1, ARL15, TGFBR2, NRG1, PLEKHA1, L3MBTL3, SP2, MARK3, SBF2, EYA4, RRAGD, ATF7, MBNL1, TRH, PRMT7, ABCC1

Column: 41467_2021_24491_MOESM5_ESM.xlsx-SD3_264_Wuttke-Unnamed_3
Caption: We identified 424 non-overlapping loci: 201 were novel and 22**3**  Supplementary Data 3
Genes (224): TEX14, DCUN1D4, SLC15A2, TPPP, TRIM46, TRIB1, FOXO3, SH3YL1, C17orf67, SLC39A13, FGF5, MARVELD3, ARID5B, ETNPPL, GSS, ZFHX3, AKR1A1, APH1B, SMAD3, FST, IRF5, PHLDA1, TNP1, OR4B1, PPDPF, EEF1AKMT2, WWP2, RREB1, SLC34A1, PCK1, RDH14, RRAGD, ZNF260, KNG1, CDK12, XKR6, CBLB, NFE2L2, SLC35G2, PPARGC1A, WWP1, DDX1, PLA2G4A, MAMSTR, WDR73, CYP1A1, SDCCAG8, OBSCN, BCL2L14, APOL3, PLXNB1, SLC8A1, OSBPL2, KCNQ1, SHLD2, TRAP1, SENP2, MFHAS1, DNM3, PTPN14, PRAG1, TFCP2L1, SND1, TRIM49B, MACROD2, UBE2H, STRA6, DCDC2, MYPN, BCAS3, PARG, TFDP2, DNAJC24, ABCC1, MRPS30, MAFF, WDR72, AQP4, MAP2K4, CRIP3, AHR, HMGCLL1, CACNA1S, MSRA, DCDC1, MSL2, KIAA1614, DAB2, SLC25A29, MRTFA, PIP5K1B, FERRY3, DACH1, QSOX2, OR52H1, DMGDH, GNAS, MECOM, A1CF, VKORC1L1, ZNF585A, EYA4, SCAF8, RGS19, PITPNC1, CHMP1A, KLHDC7A, A4GALT, FOXD2, WDR1, PRKAG2, AGMAT, PDILT, SPEG, TFEB, DAG1, PRRX1, HGFAC, CD34, SHROOM3, ZBTB38, R3HDM2, INS-IGF2, MYO19, SFMBT1, AK5, TSPAN14, SPATA7, GSTA2, CERS2, ASTN2, CGNL1, KBTBD2, SHH, PKHD1, TMEM60, NRIP1, MPRIP, CEP89, PIK3R1, ZMAT5, MLLT3, RIN3, IGF1R, CLDN14, PLCB1, BCAR3, SUPT3H, LARP4B, CHD9, STON2, RAI14, SIN3A, INO80, SCAPER, UGT8, L2HGDH, ABLIM3, ORC4, SLC22A4, ACVR2B, HMGA1, SYPL2, GATM, SORBS1, GCKR, ITCH, CYP26A1, LRP2, ATXN7, RERG, SYN2, AFF4, SIM1, PPM1J, TPCN2, PDCD11, BLK, AK6, TGFBR2, ZNF641, POR, CDC14A, CALCRL, BTBD1, STC1, HOXD8, PIK3R3, PDE1A, PRKAR1A, PFKFB2, CALR, SLC47A1, SORL1, NDOR1, NRG4, ARL15, NEB, ZFP36L2, CYP24A1, UBAP2, L3MBTL3, SLC6A13, SPTBN1, ARG1, WBP1L, UNCX, NRG1, SVIL, NFATC1, EDEM3, PSD4, SLC7A6, CASZ1, SLC22A2, EPB41L3, RRAS, KCNMA1, SAG, GAB2, WNT7A, RPL3L, CPS1, TSPAN9

Column: 41467_2021_24491_MOESM11_ESM.xlsx-SD9_CADD-Unnamed_8
Caption: For the 138 identified eGFRcrea signals mapping to single or small (2–5 variants) **9**  Supplementary Data 9
Genes (360): DLAT, BTD, HFE, ZNF592, DNM3, SMG6, RARA, IL27, NR0B2, PLXNB1, RPL31, SKAP1, LAMC1, UNC5C, WIPI1, NAA25, ETV5, NDUFS4, WHAMM, GIGYF2, ATXN7, MITF, TMEM163, PBRM1, AP1G1, TMEFF1, CPNE1, SBF2, TM6SF2, RDH12, OR5D18, UQCC2, MACROD2, ZBTB22, PLCG1, CERS2, IKZF3, RAI1, RPS10-NUDT3, GGNBP2, SMARCB1, SEC11A, DIXDC1, MXI1, PBX2, ALDH2, MSL1, RBM47, NINJ1, NUDT3, OR4S2, SOS2, THBS3, ATF1, RAPGEFL1, EFNA3, ORC4, WHR1, OBSCN, NKAPL, BTAF1, MIPOL1, MN1, DNAJC16, CPEB3, CAND1, ZC3HC1, SLC22A2, ASXL2, RRAGD, GALK2, XPC, FUBP3, ZFP57, MTMR4, MARCHF5, METTL21A, ZGPAT, INHBC, SLC8A1, ANO9, MAP3K14, RAB11FIP4, SMAD3, HGFAC, PHTF2, GPX6, ACVRL1, SLC17A4, PTPN3, NOXO1, OR5V1, STAG1, TANC1, FMO3, SH2B1, MECOM, RPS10, SLC22A1, RIN3, NF1, TRUB1, CYP20A1, WDR72, TAF11, GAB1, FOXP4, PRIM1, TMEM116, KCNG4, HOXD11, PFKFB2, SH2B3, FBXO42, ITIH4, SLC34A3, CGNL1, MIER1, WDR41, IGF1R, FAM186A, PDE12, TESK2, ABCG4, TFDP2, GPANK1, COL18A1, ALPK3, CACNA1S, TSBP1, ADAMTS7, OR4C15, PPARGC1A, ACTL10, TEX10, NPHS1, HECTD4, ACMSD, DGKH, HSPA4, NEXN, RREB1, MBNL1, ACP1, CUEDC2, SKIC2, NCAN, MST1, RAD17, PEX14, ANGPT2, DHX16, RPL3L, OR4C6, GADL1, HIC1, SIGIRR, CBLB, IFT38, SLC15A2, GSDMB, PARD3, SIK2, SYPL2, CLDN23, IGFBP4, MDC1, PLEKHA7, BMP5, TBX2, UBE2D3, ARF4, UBE2H, OR10C1, TBC1D8, UBE2Q2, DAG1, MARVELD3, MSANTD3, RBPMS, PDLIM5, EPAS1, HOXA13, SLC25A45, QRSL1, ANO1, ADK, CCND3, TFCP2L1, DCDC2, NUDC, MOG, ZNF512, CTNND1, PDE7A, TFAP2B, DACH1, EPRS1, CELSR2, WIPF2, RABGEF1, SMLR1, USP37, OR2H1, ZPBP2, AAGAB, ACVR2A, SPATA7, PPM1J, PPP1R10, EEIG1, PKHD1, SH3YL1, FAIM2, CCDC125, SLC17A3, BCAS3, FAM177A1, DPAGT1, GMDS, FERRY3, IER3, CDC14A, ZFAT, RAPGEF6, ERBB4, PDE1A, BMP4, TET1, EDEM3, ALG9, AGER, ZBTB38, PLEKHH1, FIP1L1, GJD3, PSORS1C1, WDR6, CIMIP6, DCUN1D4, RPS18, CDC6, EYA4, OMG, MEIS1, SYN2, HSPA1A, SWAP70, IQCH, MARK3, BTBD18, SRP54, HNF1A, GRM4, MARVELD2, CFL2, LRP2, MSANTD3-TMEFF1, ZNF322, ERBB2, LIMA1, PEMT, OR4C46, WASF2, CASZ1, C2CD2L, NEB, PRRC2C, ALDH1L1, MAPRE2, LDLRAD4, PTPN21, TMCC1, HTRA1, NRG1, FGFRL1, CHD9, SFMBT1, DNAJC13, DNAH12, CDK12, ATXN2, SNTA1, TBL3, OR4C11, RBM39, OR4C16, ZDHHC5, ZFYVE1, GPX1, OR4P4, SPEG, ANKRD28, DLG1, MTMR3, RAI14, HOXA11, GNL1, PDGFRL, MGMT, ASCC3, CYP24A1, SND1, JPH2, RNLS, SLC47A1, STIMATE, IKZF2, PPP2R3A, DMGDH, AMPD1, SLC9B1, PRRC2A, NECAB3, MLLT6, LPA, CWH43, LMBR1, MCPH1, ATXN1L, OR5D14, THADA, EVC, UBD, GBF1, UVRAG, FHIP2A, ZNF641, ADAMTSL3, TOP2A, HSF5, MYO10, CREB1, CDSN, LARP1B, GAB2, ARHGEF26, FAM227B, ASCC2, COL8A1, QSER1, EIF3B, ANKS1A, MYPN, HLA-DQA1, CASC3, U2SURP, STIMATE-MUSTN1, FGF7, PLEC, KLHDC7A, BEGAIN, ARID1A, BLTP3A, SHH, HOXD3, PHLPP2, DIP2B, TBX6, OR4A5

Column: 41467_2021_24491_MOESM13_ESM.xlsx-SD11_GTEx_kidney_OK-Unnamed_10
Caption: or tubule-interstitial tissue, Supplementary Data 10; or eQTL/sQTL in GTEX kidney tissue, Supplementary Data **11**  Supplementary Data 11
Genes (59): HLA-DQA1, SULT1A1, NUDT13, L3MBTL3, NPHP3, ACOT2, RNF123, C4A, SLC28A2, QSOX2, RMDN1, RNF212, CCHCR1, MICA, BCL2L14, ACOT1, ITIH4, ATP5MK, PTP4A3, MRPL55, ATXN2L, HLA-DQA2, HLA-DQB1, NMB, HINT1, HLA-C, HLA-DQB2, CFAP70, QRSL1, HLA-DRB1, SLC17A3, ACSM1, PPFIA2, IZUMO1, CPNE1, CYP2D6, AIF1, SH3YL1, SULT1A2, GSDMB, NIPSNAP2, AP3B2, HLA-B, ANKRD9, TMEM163, TRAPPC4, FGF5, WARS1, ZFP57, ERV3-1, VARS2, MST1, TRIM6, HLA-DRB5, CYP2D7, EIF3M, GSDMA, ZNF436, CHRNE

Column: 41467_2021_24491_MOESM17_ESM.xlsx-SD12D_GTEx_other_sQTL_novel-Gene
Caption: Supplementary Data 12d
Genes (389): MAPK15, ATP2A1, DEMA1, U2SURP, UBXN4, ARL16, F3, ST6GALNAC6, NPIPB7, ACOT2, SLC35D1, MGMT, CKB, NEK11, AKT2, KLHL26, WDR12, PLEC, UFD1, PTP4A3, QRSL1, KAT2A, NIPSNAP2, PPP1R13B, ACTN4, PLXNB2, TBC1D10B, NUDC, FIP1L1, PSMA4, PARP10, SERPINF2, IQANK1, RNF212, MIPOL1, GMIP, KLF3, CNOT9, CAMTA2, ZNF839, C10orf53, NMT1, RBPMS, IL27, MIER1, PCBP2, ATP5IF1, RCOR3, ABCD3, LGALS7B, EFCAB13, MTRES1, CARD19, BCAS2, KRT8, SEH1L, RDH12, NUMB, PDSS2, C11orf52, NPIPB9, TEX10, HEATR5A, MAEA, SECISBP2L, MSANTD3, PSMA6, MCM6, ZNF468, DDT, PIGV, ACAD11, RFXANK, PSMD1, HOXB3, SYTL1, FAAP20, FUBP3, SLC25A10, DLG1, INO80E, BMP4, ATXN2L, PPP3CC, SLC7A5, NPIPB6, DCAF4, DPM2, OSER1, MVP, DERL3, PIP5KL1, RNF167, DTWD1, MAU2, NUPR2, BIN3, SWAP70, EIF3F, UBOX5, VTI1B, INTU, SULT1A1, MAP3K14, PIH1D2, CAPN12, PDE4C, CDK5RAP3, EPB41L2, CBARP, MED4, RPL21, CWH43, NMRK2, USP10, DEPTOR, DENND2C, PDLIM5, SCRIB, SRP54, LARP1B, EIF3M, FASTK, NUPR1, CHRNB4, TMEM175, CSTF3, FGF7, TTYH3, NCOA7, ACOT1, MINK1, CA1, LAMC1, C19orf47, FASTKD5, LAMC2, SP1, KANSL1, ANO1, CHST12, RBM25, XRCC3, MRM2, RFLNA, NPIPB11, SLC11A2, FHIP2A, PLCD4, FIGNL1, ACOT4, TBC1D8, PRKCZ, WDR20, ANKRD9, PLIN5, CFAP144, COX14, KLC1, RBIS, SLC4A11, SMARCD1, ITGAL, CTTN, SPAG7, BOLA2, ZDHHC18, TSPAN10, UVSSA, FAIM2, RABEP1, STX17, ZFYVE21, MEGF10, PRORP, METTL21A, VPS16, NUP88, CERS5, SULT1A2, DNAH10, TMEM229B, ST6GALNAC4, ENO3, CHCHD10, TMEM176A, OCIAD2, DGCR2, HSPB2, NPHP3, BAZ1A, CD24, C20orf141, EVC, CNBP, ACBD4, KCTD13, CRLF1, PKHD1L1, TMEM116, RTN4IP1, IQCN, JPH2, CFL2, ERP29, SPATA32, ARHGAP27, TRNP1, C1orf141, TOMM40, ZNF320, DGCR6, ZBTB16, APPL1, ADAMTS7, TAOK2, CRLF3, SLC19A1, SLC11A1, PLEKHA1, DOC2A, VPREB3, LMBR1L, CALCOCO2, PRR13, BCS1L, RDH11, TRUB1, LGALS7, SERTAD3, PRR15L, MOK, PLD2, FAM177A1, AK1, NF1, PCED1A, SUCLA2, IFT122, KXD1, PNPO, FMNL1, GPR20, FLNB, ACKR4, HIRA, ATP5MC2, ZNF101, DCAKD, DNAAF9, C19orf33, IL18RAP, PLXND1, COL18A1, MAPT, RPL31, DPY19L4, COL6A6, ARF4, OXLD1, MAST3, NLRP1, MARCHF3, COA8, ACAD10, HEATR4, PLEKHH1, PDE8B, BRD3, DENND3, GAK, AMHR2, NPIPB8, EIF3C, MAPRE2, BRAT1, WDR41, NPIPB12, CD2BP2, ITGB2, MXI1, INVS, TLCD3B, SH2B1, OCIAD1, C8orf58, TECPR2, C12orf43, DPH1, NFE2L1, NRBP2, TMEM239, TMEFF1, GEM, PSPH, ZFAT, PLEKHM1, ALDOA, MARK3, XIRP1, ZNF888, HTR2B, SBF2, DTD2, ITPA, MAP3K10, TMEM125, MIMS1, RAB2A, DLAT, ESRP1, MAPKAPK5, ZNF189, TMEM219, CHRNA5, DHX36, RPSA, CD19, RAPH1, FITM2, LAT, NUDCD1, DGAT2, MEF2B, TRIP12, DAPL1, NFKBIA, CHRNE, EBNA1BP2, WDR81, SPNS1, USP37, BANP, IDUA, SUMF2, ESS2, MIS12, LDLRAD4, INCA1, CTBP1, ZNF740, PIBF1, GDPD3, IL12RB1, NPLOC4, RAB11FIP4, CCDC92, ACMSD, SSBP4, KLHDC4, ZNF232, SACK1H, CREB1, SKI, DRICH1, APOE, SCIMP, AOC1, AGAP6, INTS8, RNF135, SGF29, YPEL3, ATF1, POU2AF3, TRMT61A, CAVIN1, MAPK12, PODN, ALDH2, CRYBG1, TUFM, SORBS3, EFTUD2, RIPK1, FAM186A, PLD3, TTC21A, PLCD3, ZNF664, EBAG9, NDUFAF6, HEG1, ENG, USP38, KLF5, ARMS2, BORCS8, SLMAP

Column: 41467_2021_24491_MOESM21_ESM.xlsx-SD15_Mouse-Unnamed_1
Caption: Genome Informatics27, MGI, Online Mendelian Inheritance in Man28, OMIM®, Mendelian kidney disease29, Supplementary Data **15**  Supplementary Data 15
Genes (341): APRT, HRAS, RHPN2, SEMA4D, ALMS1, SLC11A2, SCARF1, SLC15A2, ARL3, FGFRL1, IL17A, MAP3K14, NF2, ADIPOQ, GCDH, COL2A1, PGAP3, FGF10, MAPK7, LEP, RNF10, BAZ2A, BAX, POR, ACTN4, NAGLU, AGER, CORO1A, DDR1, ADARB2, CILK1, MYH11, AHI1, CLN3, NR1H3, JUNB, SCARB2, GRK6, KDM1A, PRKCD, MGAT5, SESTD1, UMOD, ANO1, GPLD1, BCAM, SLC14A2, CXCR4, MFSD8, ATR, NOTUM, TTC8, NCK1, AQP3, NEIL1, SLC26A6, LAMC1, CMPK1, KLF1, HNF1B, SLC2A9, MYBPHL, PTK7, FOXD2, RARA, FRYL, TNS2, TNNT3, ENDOU, DLG1, HSPA1B, LRP6, HPS6, ENPP1, HOXA11, LAMB2, NOG, PKHD1, NFE2L2, SPTBN1, LAT, NEU1, IKZF3, TCF21, RHOA, GALK2, E2F2, IL12RB2, PPARG, MAGI2, ADA, ARHGDIA, CDH4, APOE, EVI2B, SLC12A4, RDH16, MAP4K5, PKN1, GNAS, ESRP2, MXI1, ASH1L, KCP, OCIAD1, NPHS1, HNF1A, BCS1L, NDOR1, MAN2C1, POU2AF1, CYP26A1, CSF3, ACP2, IGF2, KIF26B, STAB1, TSC2, MARVELD2, OVOL1, MTUS1, MKS1, IFT172, BSND, PLEKHM1, DHX36, PLXNB1, NPHP3, DNAL1, HTR3A, LGMN, ARSG, FLCN, COL18A1, PIGV, PTPRO, NOS3, IL4, WDR83, PPARGC1A, GCGR, CASR, PTPN14, DVL3, ZFHX3, GUSB, PLG, MAF, PLA2G15, CTNND1, TUSC2, NUCKS1, CD19, IGF2R, LAMA5, SLC12A7, DPF2, TRAF3, SH3PXD2A, ASIP, INS, GADD45A, HP, KIF3A, AMPD2, CYP27A1, ABCC6, HOXD10, SALL1, QRICH1, TFCP2L1, LRPAP1, CA2, IREB2, SLC34A1, PSPH, SLC41A3, TNFRSF13B, WNT9B, SOD2, NFAT5, SDCCAG8, FNIP1, AKTIP, DRD5, AQP7, TBX6, SLC7A9, TIE1, MMACHC, AHR, CD55, VEGFA, FOXO3, HOXD11, MGP, ACVR2B, STK11, LRP2, CUX1, B4GALT1, GDF15, MYH9, STAT6, IL1R1, SUCO, LCN2, PLA2G4A, RICTOR, BMP4, SLC9A3, DYM, ESRP1, BAK1, IRF1, CX3CR1, RPGRIP1L, AKAP11, SLC37A4, WDR62, UPK2, MYD88, OXSR1, PLCB1, BCAT2, STAG1, IGFBP2, KLF3, BRD2, FAIM2, AQP6, TRMT1, AMHR2, INTU, CR1L, KMT2A, SLC6A19, SLC26A1, DDC, MYCN, CFL1, ADM, MAS1, RELB, PSKH1, SCTR, NF1, LDB1, PSEN1, ARIH2, WNT2B, TFAP2B, VAV2, TRH, ENTPD1, CHRNA3, HSPA4L, GADD45G, MPV17, TKT, GDF1, FGF23, PAX8, AQP2, PIP4K2C, BDKRB2, DAB2, TAL1, ATP6V0D1, BMP5, SIRT1, LAMC2, GPBAR1, C4A, BLOC1S6, MAN2B1, CLCNKA, CSF2, TREX1, STK36, HOXD9, B9D1, SPRED3, MANBA, PBRM1, SMAD3, HOXA13, SLC22A5, AQP4, DMBT1, RARB, SHH, CDKN1C, DHPS, PTPRF, CHST14, GPSM1, PKD1, BMP7, CLDN10, PYGO2, GAL3ST1, ETV5, MITF, IL27RA, CDK10, MEIS1, ARID5B, ACD, GATA5, PTGS2, IL3, SEC63, HYAL2, NMNAT2, RARG, ASL, BAG6, B4GALNT1, PLXNB2, TOM1L2, SLC47A1, PIK3C2A, ZFP36L2, INPP5E, SLC6A18, CYP24A1, CDK7, FGF7, ABCA7, TLR9, ZNF148, ADM2, DNASE1, CFB, EDC3, LCAT, SLC34A3, COL4A1, SLC19A1, FAM20A

Column: 41467_2021_24491_MOESM22_ESM.xlsx-SD16_Human_OK-Unnamed_1
Caption: Genome Informatics27, MGI, Online Mendelian Inheritance in Man28, OMIM®, Mendelian kidney disease29, Supplementary Data 15–**16**  Supplementary Data 16
Genes (237): LRP2, ALMS1, SLC25A1, TCTN2, B9D1, PRKCD, CD46, GNL3, PIK3C2A, GNAS, PAX6, COL18A1, LAMB2, RPS17, ALG9, COQ6, SOX18, SUGCT, COX14, PRODH2, CHST14, SEC63, CYP24A1, TNXB, PKHD1, FAM20A, DNA2, LAMC2, CENPF, SLC2A9, SMAD3, HOXD13, TPRKB, STK11, APC2, OPLAH, FGF10, AVP, CILK1, STAT2, UMOD, INPP5E, MYO1C, SLC34A1, OCLN, PLG, LMNA, UQCC2, HNF1A, IFT172, PEX14, CLCNKA, PIEZO1, CHD7, NSD1, CFB, RPL11, POR, TRIM32, KDM1A, INTS4, TCTN3, NARS2, VPS45, MEFV, DNAJB11, DNASE1, SUCLA2, BBS9, TXNL4A, PIGV, NF1, SLX4, AKR1A1, PACS1, MAP2K2, ACTN4, MAPRE2, STRA6, ENPP1, RAI1, EVC, INTS1, EFEMP2, INTU, AHI1, GCDH, BSND, DPYSL5, DLK1, DGKE, LTBP4, MUC1, NRIP1, LCAT, XPNPEP3, COX6B1, SLC6A19, RPGRIP1L, PPP2R3C, LRIG2, GAL3ST1, CD81, DDX6, COA8, INS, ARHGDIA, ETFA, RAB3GAP2, SF3B4, NPHP3, NUP160, UMPS, SMARCAL1, SBDS, TSC2, ARNT2, HRAS, HNF4A, PTPRO, CA2, CNNM2, WDR37, CPT2, SDCCAG8, EIF2B4, CACNA1S, DHDDS, FANCA, CYP21A2, BUB1B, AFF4, FIBP, BMP4, CAD, DHX16, DCDC2, BRIP1, AQP2, CHRNA3, PSMD12, CDKN1C, SLC37A4, KCNH1, NPHS1, ATP1A1, ZNF148, ALDH18A1, ACVRL1, DHODH, CREBBP, MYCN, HNF1B, LFNG, ABCC6, GATM, CYP11A1, RAD51, NDUFAF6, SERPINH1, ADA, NECTIN1, CASR, MYH9, MAGI2, CLDN10, GBA1, LPIN1, KMT2B, RAD51C, PEX10, PRODH, APRT, FXN, CCND1, COL4A1, SCN5A, DYNC2LI1, RPS10, CD19, STX16, SLC7A9, IQCB1, SLC2A6, ARL3, NDUFAF3, SARS2, MMACHC, ERCC6, SLC26A1, HOXA13, SLC34A3, DLL4, CISD2, TTC8, SLC17A2, TRAIP, ENG, RAB3GAP1, C4A, WNT7A, NRAS, CTU2, MKS1, CLCNKB, DPH1, PTPN11, FGF23, EVC2, SHH, PIK3R2, SETBP1, TRAP1, DNAAF1, KCTD1, ACTG2, SALL1, PRDX1, PRKAG2, SDHD, BBS5, ADAMTS13, PUF60, SCARB2, BCS1L, FLCN, CPT1A, CYP17A1, GNB1, WNT3, PKD1, WDR73, ZNF687, ALG8, C2, ARID1A, TREX1
